Paper: PMC2778765
Source: Rummagene, which extracts columns of genes from supplementary tables. Genes are given as human symbols even where the study used another organism, and not in the table's order.

Column: kwp288.nxml--Locus
Caption: (56), Klein and Schlossmacher (57), Belin and Westerlund (58), and Lesage and Brice (59)). **Table 2**  PARK Regions That Have Been Linked to Parkinson's Disease in Family-based StudiesSNCAPRKN—a—PINK1DJ-1LRRK2ATP13A2HTRA2
Genes (9): GIGYF2, PARK7, ATP13A2, SNCA, PRKN, LRRK2, PINK1, UCHL1, HTRA2

Column: kwp288.nxml--Gene_in_Region_Linked_to_Parkinson_s_Disease
Genes (7): PINK1, PRKN, HTRA2, SNCA, PARK7, LRRK2, ATP13A2
